Source: Rummagene, which extracts columns of genes from supplementary tables. Genes are given as human symbols even where the study used another organism, and not in the table's order.

Genes (1654): SAMD1, PDE4B, UBA3, CD79B, HLA-B, BORCS7, MAP3K8, NOL8, CHD9, MSL3, AGPAT5, SETD1B, NOP14, TRAF3IP3, SOCS2, ZNF274, TARS3, ANKMY1, ATG9B, OASL, LTO1, RPS18, COA5, MOSMO, GTF2H2, TXNDC15, ANKRD13D, HEBP2, TMEM63A, ZFTRAF1, ERCC6L2, TNFRSF14, ZNF300, PPOX, ZNF3, UTY, GALNT6, MRPL52, VIPR2, STT3B, METTL6, GZMB, PPA2, TPCN1, RPL10A, HSPB1, CDC50B, NDRG2, APBB1, EPHX2, EYA3, HSD17B8, TMEM123, TGIF2-RAB5IF, FBXL22, RIC3, H1-1, ANKRD55, PDP1, SWSAP1, ZNF740, COX5B, CCNY, ZNF747, RPL29, ISCA1, XRCC4, EIF2S3B, ZNF575, MBOAT1, SGSM3, ZNF200, ADARB1, HOOK1, THOC3, GPR171, COX15, CUBN, DENND6A, MT-CO3, SELENOM, INTS1, PLEKHG1, TPST2, SAMHD1, LENG8, COMMD6, KMT5A, CNNM3, DHFR, DZIP3, STOX2, ATP13A4, SLAMF1, CALHM6, NACA, TIMM10, SNX30, TRMT11, SLC44A5, PARP15, LSR, DCAF6, PASK, D2HGDH, CSF1R, CORO1B, ABRAXAS2, ZNF277, NEFL, FIS1, SLC25A16, TBPL1, CCR10, UBE2O, DNAJC13, CALU, RNF167, MAGEE1, ANKIB1, HMGB3, SLC35D2, ATP6V1G1, PLAC8, SATB1, SWI5, DDX1, BEX2, STMP1, PIK3IP1, TBC1D2B, CDIP1, DCPH1, SPDYA, ZNF84, PWP2, MANF, SUN1, SULT1A1, APOOL, JMY, MSL1, VSIG1, MACROD1, CRIP2, LYAR, DNAJB12, ZC2HC1A, B9D2, PLK3, ATG14, TMSB4X, PHKA2, RPS15A, HGSNAT, PIK3CD, SPICE1, RUVBL1, GAR1, KLRC3, PPP1R3F, SORL1, ZMIZ2, PDE7A, UBXN11, ABCG1, SGPP2, FAAP20, M6PR, AOAH, HUS1B, DYNC2I2, GCSAM, MT-CYB, SYTL1, RNF220, NDUFV1, CD5, SACS, THAP12, AGGF1, RERE, QTRT2, ZNF10, TAPT1, ATL3, PCMTD1, MX2, ZNF358, FUBP3, FHIT, CAGE1, EGR1, SINHCAF, EXD2, ARHGAP15, KIF19, BTF3L4, MPP7, BOD1L1, CSTF3, DAGLB, RAB3GAP1, UQCR10, OR52N2, EIF2A, METTL21A, ATP2C1, NAA20, RPS8, NUBP2, SIK3, PMEPA1, ZNF221, ACOT13, PLAT, RPL32, SKP2, TSHZ2, TMEM126B, CKLF-CMTM1, LGALS1, TNFSF8, SNX25, AARS1, EIF3F, RCN1, NUDC, FKBP5, TESMIN, POLR2C, N4BP2, PPP1R3E, BACE1, SH3BGRL3, KIF1C, GOT1, CHURC1, UNC5CL, PPP1R10, ACAD11, CD6, MT-ND4, FMN1, PRKN, AKT3, KIF1B, DYNC1I2, METTL16, ADSL, RNASET2, CD82, ZNF33B, GZMM, PIK3CB, CKAP2, ATP6V0E2, VIPR1, REEP5, S100A11, TNXB, FRAT2, GABARAPL2, RPL38, CD2, TINF2, ZNF441, NUCB2, LRRC14, RPS3, SPOUT1, HSPE1, NUDCD3, BCL2, ANXA1, CREBL2, KANSL3, SELENOH, REEP3, ZNF780B, PCMTD2, PIK3CA, CEACAM4, CCDC107, VCP, FSD1L, TCEAL8, BCAS4, CCDC85C, PCCB, LGALS3BP, NDUFS5, SH3YL1, KLHL6, PHF3, TRADD, SIPA1L1, IPO11, CAAP1, RPL18, PNKD, FYCO1, ATG2B, IFI27L2, RPL6, ZXDC, ARRB2, CELF4, MRPS26, SNX5, GSPT1, TMEM138, FTL, ICOS, DPP4, GTF2I, ATP2B1, RPAP2, FKBP11, RAB33A, ABHD8, CFDP1, TMEM230, RALGPS1, SGSH, ARL11, SLC35H1, MARK2, RPL24, SPINT2, GADD45G, GPR25, IARS1, OSGIN1, GRAP, DGKE, APP, MOSPD3, MUTYH, NRIP1, HLA-DPB1, PAGR1, NUDT16L1, TMEM14C, INPP4B, SPATC1L, RPS6KA5, DDT, FMNL3, YBX3, EPSTI1, TRIQK, GCSH, SYPL1, ZNF449, RILPL1, EDEM3, MCU, SLC7A6, DDX54, POC1B, CFAP68, PTGDR, PRAM1, MT-CO1, EEPD1, SMAP2, DNAJC11, RPS27A, PCSK7, TPD52L2, TIMELESS, SEC61G, ZNF483, MLXIP, ZNF518B, CCT3, BOLA2B, KIF3B, CCL3L3, AP5M1, CCDC137, GAA, ZNF600, ZNF627, ZDHHC23, TAF4B, GEMIN5, ZNF75A, HAPLN3, IL2RB, USP53, SLC48A1, ACADM, PHB1, RBL2, SERPINE2, PXK, HGH1, GIT1, PPAT, DIXDC1, ERN1, EPHB6, ZNF615, PPP3CC, TMEM109, SRGAP2C, SERINC5, CD8A, AGO2, LGALS12, PIN4, SDHAF4, RPLP0, TSPAN18, MORC2, ST13, TRMU, B3GNT2, TRIM52, ZNF24, ACTL6A, FBXL12, PDAP1, RPA3, ZW10, TRAT1, UPRT, PLIN3, TRPC1, PITPNB, ZNF516, DPH6, ALKBH2, GNRH1, TSHZ3, FAN1, TEDC1, ACSBG1, LMBRD2, ZNF721, LPIN2, CCR8, NIPAL3, RBM23, NR1D1, TMSB15B, UHRF2, URGCP, EPB41L5, KLHL22, BRD10, SHARPIN, RUBCN, RPS4X, EVL, PLEKHB1, FAM193A, STRADA, MAML2, RPS2, EIF1AY, ZNF701, GPRASP1, ORC4, ABO, CARMIL2, FAM107B, CYBC1, BCAS3, RDH11, HCST, HNRNPL, ZNF804A, EDEM1, ENOSF1, LAG3, STYX, RBFA, CLEC7A, ZNF182, RPS28, PI4KB, UBQLN4, MRPL51, DNAI7, ASCC2, MAL, ZNF875, VBP1, LYN, PHGDH, RBSN, POLG2, MAGED2, CD27, TCF7, PEX6, MIB1, BBX, RPS16, DHX57, FKBP2, SGPL1, GCC2, XPO4, SMDT1, DDX41, UCKL1, ANAPC16, NBR1, PYGB, B4GAT1, PES1, TMEM184B, SMIM8, SLBP, FAM216A, CLN5, RPS10, RPL19, H2BC15, STIM1, MED11, BLTP3A, ADTRP, JMJD7-PLA2G4B, KAT2A, PRIM1, NKIRAS1, BCR, CHTF8, RNF34, RAC1, GZMK, UXT, HACD4, CYB5R3, AKR1A1, SNN, ARHGEF9, EEIG1, DNPH1, ZFP36L2, ARL4A, RPL35A, PDXDC1, ZNF439, GADD45A, UBE4A, FBLN7, C1orf162, FGFBP2, ATM, GCHFR, ANKRD52, CRADD, UBR3, KDSR, SYDE2, PRDM15, C17orf100, RBKS, ACVR1C, DNAJB4, GEMIN8, SCARB2, ZBTB20, FGF9, USP10, TLE5, ZNF566, DNAJC30, SNAP29, RGS14, TNFRSF25, NEK3, LSM6, RPL26, PPM1N, HIRIP3, RGS10, TKFC, ITGAM, ZNF493, CCR6, CEP170, UBASH3A, MAP3K3, TIPIN, PDCD1, RAD54L, ZNF414, RPAP3, TOMM20, DHODH, CAT, RNF135, DCTPP1, ITM2B, CC2D1B, PBXIP1, UCP2, HNRNPLL, RPL15, PMF1-BGLAP, CREBBP, FOXP1, TCAF2, PABPN1, C9orf153, PYCR2, LRIG1, SAMTOR, WDR36, ZNF383, PGRMC2, PELI2, ZNF334, PDHA1, NDC1, SFXN3, COQ4, ABL2, BIRC3, LDLRAP1, ATF7IP2, ACTMAP, STRC, DYNLL2, PINX1, ANAPC4, SPMIP4, CIRBP, DMTF1, APRT, SAMD4A, NPIPB11, ADAT3, C14orf93, TMEM126A, RBIS, TMEM204, C9orf72, S1PR4, STYXL1, EIF1, INTS13, HPCAL1, TAF6, HIVEP2, KDM4D, TNFRSF10D, MANBAL, IGBP1, ZNF428, PFDN5, LRRC41, MRPL14, ZNF696, ZNF525, SLC12A7, TFB1M, ADISSP, LEPROTL1, VSIR, MAP2K5, NUDT4, HNRNPA1L2, BCL2L11, APOBEC3D, MKRN2, KDM4B, CAPG, NFIA, GIMAP7, HLA-DRA, SLC40A1, TBC1D32, ALKBH7, CHMP7, TXNDC12, TMEM147, NLN, AXIN1, NDUFAF3, MAPK10, PHLDB2, NCOR2, GPS2, ABCA2, SELL, MYG1, DAD1, CD4, ZNF37A, POTEE, PDE6G, MTERF4, MAP7D3, STX7, MMAB, MGAT4A, SH3GLB2, SELENOK, TRIP11, GRAMD1A, NAPRT, VPS39, BUD13, EXOSC8, CCL4, RNH1, RPS3A, ROGDI, H4C4, VNN1, CYP2E1, PRRT1, PRF1, ZNF816, CARS2, ANKUB1, BCL11B, EEF1E1, ZNF180, CDC14A, SMIM30, KIAA1191, CBFA2T2, CD52, UBE2D1, ZFP90, UQCC1, OSGIN2, DHRSX, AREG, YPEL3, TNFRSF10A, LDHB, AGPAT1, FBXL17, JUND, AFMID, ARRDC2, EID3, ARMH1, CAMK2G, MYBL1, PEX7, ANKEF1, TMEM223, ACP6, HSBP1, STK32C, LAMTOR2, ZNF90, USP36, MVK, PMS1, ITGA6, PYGO2, SYNRG, SPAG16, ALOX5, PRPS1, TSPAN5, EEF1B2, CISD3, RPL30, TRMT6, PLXNC1, PRORP, PIEZO1, MXI1, RASGRP1, CD28, ZC3H10, THAP5, H2BC26, COL6A2, HSD17B11, SECISBP2, PPIE, NDRG1, NRL, TCEANC2, THEMIS2, MAF, ZNF41, P2RY10, PFDN4, KLRC2, PAG1, UTP18, PTCD1, IAH1, PLCB1, TFAP4, RPL5, ZNF727, SLC45A1, NEIL1, CEP63, SMAD4, GHITM, DGKA, CAMKK2, CHD3, ADGRE5, RPP25L, ZNF426, RPLP2, SENP6, VPS72, HLA-DQA1, AHCTF1, FBXW5, RELB, CPSF7, PNP, NSMCE3, NUP188, RPS23, IL27RA, MPHOSPH8, ADPRS, ZNF23, ABHD10, NAIF1, CCND3, BCL3, MSH5, PHF14, METTL15, FOXK2, SMAD3, TOB1, PTP4A3, FAABTP, AIRE, ID3, LUC7L3, USP31, NBPF19, LANCL2, GTF3C3, GBP4, MDFIC, RPS14, MRPS18C, RNF125, PBX4, RPL23, HAX1, PDZD4, SESN2, EXOC2, GLIPR2, ACACA, COX14, RPS19, ZNF738, TMEM50B, PDLIM1, THAP2, WDR3, COA1, PGAP3, ZNF25, SAMD12, NAPB, STAMBP, DYNLL1, ZNF609, RC3H2, PMPCB, ALKBH5, TTC1, HPF1, ZNF862, EPRS1, GABARAPL1, B4GALNT3, CD74, CAMKMT, SRSF1, CETN2, HMGN3, MVB12B, ATP8A1, ZNF438, LAT, TFAM, NPIPB4, ROCK2, PHLDA1, MIMS2, LIN37, H2AC6, RAMP3, IRF2, LARP4B, ZC3H7B, PIK3C2B, NOL9, STARD10, PDE8A, TMC8, CD40LG, CENPS-CORT, ZNF320, MAPK8IP3, TMEM255B, FAM162A, CHPT1, PGK1, NUGGC, THEM4, MT-CO2, RGS19, KPNA4, HPRT1, MOB2, S1PR5, OSBP, KLRK1, ERMARD, RMI1, KLHL18, ABRACL, RPL7A, ATXN7, LTA, RSL1D1, GOSR1, B3GALT2, JADE1, WWP1, CHMP5, ARFGAP2, ESYT1, STX17, KANK3, NECAP2, RENBP, FRMD4B, RPL7, KLF3, ZHX2, OCIAD2, TTC39C, SCCPDH, TCF20, PDK1, DNAJC28, TNRC6B, TAF6L, DAZAP1, PLPP1, BTLA, UBTD1, GTF3C5, ARPC5L, NRM, PIK3AP1, TCEA3, CITED4, PLXND1, MGLL, TUBA1A, RPSA, PPP1R2, IFNG, HCLS1, APC, FAU, JAK1, SPART, SPG11, TCEAL4, PTDSS2, RPLP1, COA4, SNRPB2, INTS12, HINT1, SEC14L2, FLYWCH2, CERT1, AQP3, MPZL3, NCF1, STX5, MED8, COMMD9, CASP10, FAM111A, ZFY, TIAM1, FSIP2, AP1S2, ATP5PF, SSR3, FAM13A, HSP90AB1, SYNGAP1, TGFB1, ITGB1, ZNF776, CISH, WDR77, ZC3H6, KHK, BHLHE40, RPS4Y1, TNIP3, F2R, FYN, DEXI, UQCC2, GIMAP1, RNF149, KLHDC7B, KHSRP, TRAF1, POLR2H, CCDC167, KLF2, S1PR1, ZNF773, MBOAT7, TRMT112, APOLD1, DPYD, TSSC4, NPR2, LMNA, REXO2, ANKRD39, GALNT11, PRMT2, ZNF587B, TMEM102, FHAD1, SLC37A1, SLX9, HAGHL, TMEM208, DPY19L2, EIF4B, GINS3, CLEC2D, HMGN4, FAM78A, SYNGR2, CCDC92, LYSET, LTC4S, TOM1L2, ZMYM1, RPS24, OXNAD1, PDPK1, RIMOC1, BRD7, HACE1, PDCL3, RBMXL1, EXOSC6, HOMER1, MRPL32, SPRY1, MEAF6, ZNF138, C1GALT1C1, EIF4E3, HEATR3, OGG1, RPS25, RPL39, SSBP2, COX4I1, MYO9A, SYCE1, ITGA5, NKG7, NELL2, MRFAP1L1, NDFIP1, NFRKB, TTC19, MTO1, SYCE1L, LDAH, ANK3, VAMP8, HLA-DRB1, GZMH, TNPO1, MLLT3, CCDC90B, RPGRIP1L, FIRRM, NIF3L1, CYB5A, NDUFA3, ZNF154, BEX3, NCR3, E2F5, TMEM38B, APEX1, ZNF527, ATP5PD, CST7, USP12, MARCKSL1, ZNG1E, TNFAIP8, UBC, MZT2A, GTPBP6, MZT2B, HLA-DRB5, NUDT18, TTC16, GLIPR1, TBC1D4, TXK, ARL10, PUM3, ATP6V0E1, ABLIM1, S100A4, BARD1, PELI3, MAP4K2, ENKD1, ZFYVE21, EIF4E, UCK1, EID2, DUSP4, NDC80, HLA-DQB1, CLSTN1, GATC, FAM221A, HSPA5, PKIA, EIF2B1, TMEM167A, TNFRSF18, MID2, TCF4, AK5, COPS9, GPX7, SUSD4, AGL, RPL18A, TMEM237, UNC119B, H2BC11, LGALS2, RRM1, PDE3B, OST4, TPM1, CNIH1, PROCA1, INSL3, ARFRP1, LMAN1, ZNF630, ERP29, RTL8A, VGLL4, ALG8, FNIP2, YBEY, STN1, ZNF664, GIMAP2, KLRC1, TBCCD1, TRIP10, RPS7, NSMCE2, COA3, NSA2, MEN1, FCHO1, NOG, PBX3, ZBTB49, TMEM245, TPRG1, IL6R, SIRT5, CCNC, TMEM181, EIF3E, POU2F2, KATNBL1, COLGALT1, DNAAF9, KIR2DL3, SCML4, BRD8, IMPDH2, MAP3K1, HERC4, OXA1L, ZNF175, CMTM7, UBL3, PRKCA, CD3E, RBMX2, DDX56, CCZ1B, AAMDC, JAML, ANGEL2, LDLRAD4, MOSPD2, FHIP2B, TRABD2A, DPYSL2, CTLA4, ACTN1, GPR183, FAM228B, NBDY, CPNE3, NOC2L, RMND5B, ARHGAP19, GALK2, VEZF1, NBAS, TMEM191B, GGCT, EIF5AL1, CTSF, ARCN1, ARL1, LPAR2, CD14, UROD, PERP, MT-ND3, RCAN3, RPL36AL, TXNRD2, UBE2T, SNX15, PPM1G, TXNL4A, SLFN5, ZNF250, MTMR2, LTK, QDPR, H2AC11, RSF1, METTL26, PON2, WDR35, SP140, CAMK4, FLI1, GALT, CX3CR1, MINDY2, PSMA2, AIP, PECR, LMTK3, EML4, CCR4, N4BP2L2, PLRG1, AP3M2, KCNA3, LSM5, EGLN1, RHBDD2, CD226, CMTM8, BEX4, LARP1B, ING1, FAM163A, PABPC1L, AHCYL2, RBL1, RGS1, CKLF, RIPOR2, SURF2, MTX1, NUDCD1, TNFRSF4, C12orf76, EEF1A1, TRIM28, RPS5, C2CD2L, DBF4B, MT-ND6, ZEB2, WDR82, KIR3DL2, FCGRT, OTULIN, DUSP14, SOCS1, NSMCE1, NFYC, VAV3, CASP2, TESK2, TRAPPC8, TMEM216, RILPL2, OTUD1, RDH13, METTL4, CLDND1, GNLY, SCAPER, EIF3M, IER5, ATPAF1, HLA-DQA2, FBXO3, CYB561D1, CAB39, ZNF506, CNN2, ZNF19, R3HDM4, REEP6, DDX17, NOC3L, TC2N, RPL11, BACH2, NPM2, HABP4, POLK, SLC44A1, CCR7, GALK1, CRYZL1, NOC4L, AMPD2, FOXJ3, MAP3K2, TMEM243, SNX9, WNT7A, LRFN1, ETHE1, LIMA1, PSMD8, CACNB3, SPATA2L, APOL2, ZNF618, RNF14, IRF5, ADAM19, RWDD1, DOCK3, CARD19, ITPRIPL1, ESF1, FAM8A1, PRAF2, ZNF683, EHBP1, CD7, SRFBP1, DTHD1, IPO7, SFXN1, RPL14, HSPA6, LCK, ZNF302, BNIP3L, ZNF71, RPUSD1, ARFIP1, TIMM13, MCAM, HSBP1L1, CCNF, RASA1, HRAS, AIMP1, CSKMT, RPL8, ZNF232, NUDT16, HSPA8, CASS4, GNL3L, GSTM3, LLGL2, UBP1, NMRK1, SLC20A2, ALDH18A1, NT5E, DOP1B, PTRHD1, TEX30, MAP3K7, PFKFB3, WDR86, ARHGAP21, DERA, CBR4, ARL13B, CNOT4, PRAG1, RPL22, IL2, ZNF552, GTF3A, AMOT, SGTB, FCRL6, DAXX, STX2, KRCC1, TESPA1, SPON2, PLEK2, DDAH2, POGLUT3, ATP5MF, NFXL1, KIAA0040, MDM4, NBPF15, ANKRD11, TRMO, RPS6KA3, ZNF43, ZNF554, TBL1XR1, PLEKHO1, CIBAR1, ZBED4, SCARF2, MRPS6, AGER, PTGER2, RBM4, SAFB2, RBPJ, GPSM3, PLP2, SCGB3A1, TXNIP, NOP53, FAM153A, EIF2S2, CPOX, CCL3, BNIP3, HTATIP2, TTC38, RPL34, TALDO1, ELP3, ZBTB3, MDP1, PRDX1, RRS1, ZBTB33, SUSD3, EPS8L1, NFE2L3, KDM5B, MIGA2, ELAVL1, SFMBT1, CNPY2, FBH1, METTL23, C3AR1, SVIP, TDP1, HLA-DPA1, BEND4, C8orf82, FXYD5, RPL35, PPIP5K1, RPS21, CERK, MRPS17, DHX40, PHETA1, MTNAP1, OVCA2, HNRNPH2, CLIP4, ATP11C, LACC1, DHRS1, SVIL, ZEB1, RPS12, BBS9, FLT3LG, SUCLA2, RFWD3, RBM28, ADA2, ST6GALNAC4, ADPRM, SLX4IP, SIRPG, PLEKHJ1, CRAMP1, SARAF, ATOSA, MMS19, GATAD2B, DAPP1, PURA, GTF3C2, NAT9, CTCF, ITK, C15orf40, EAF2, DEAF1, TIMM9, PPIH, UBTD2, LDAF1, LEF1, PDIA4, VPS37A, SLC7A1, DDX3Y, NQO1, SAMD3, PPP1R14B, TASOR, CD44, SELPLG, PRKAB2, ELL, TMEM244, TSTD1, KALRN, SRXN1, SNED1, NDUFAF7, AKAP8L, NSUN4, NBEAL1, TIMD4, FOXP4, ANXA6, FAM177A1, RHOF, YIPF2, DNLZ, PTGES2, DENR, CENPV, SLTM, DGUOK, CHCHD10, LTB, LRRC58, INF2, DGCR6L, RPS20, WNT6, CXCR3, ZNF611, SEC31A, HOXB2, RSU1, DLGAP1, CANT1, SYNE3, TSC22D3, HEMK1, ALG3, THYN1, USP22, IGFBP3, IMMT, RGS16, ACOX3, RPS26, IL7R, SCD, GPSM1, TUBA4A, PLD6, SNX1, SCAMP1, SNX19, TSLIG3C, TMEM184C, CLN3, DNAJB1, RAB5IF, VPS29, HADHA, STAG2, HIVEP3, TMSB10, DTWD1, P2RY8, HLA-DMA, S100A10, SLC5A6, JAKMIP1, PIGB, DPEP2, CDK5, UBE2L6, MRPL34, MT-ND2, LRP1, ST6GAL1, ARID5A, GATAD1, RPL10, ZNF831, PSMB8, PI16, PATJ, IL13, DIPK2A, SLC27A5, EHD4, APIP
Column: 41467_2022_29175_MOESM5_ESM.xlsx-Combined-Unnamed_2
Caption: c and 17. A sequence CRG_CASSPGTNYGYTF was dominant in cells from UPN15; there were 7**3**  Supplementary Data 3

Genes (10): TIGIT, CD226, ICOS, CD2, CD160, LAG3, CD28, LAIR1, BTLA, CD27
Column: 41467_2022_29175_MOESM10_ESM.xlsx-Fig_5-Unnamed_2

Paper: PMC9001664
